Paper: PMC11925173
Source: Rummagene, which extracts columns of genes from supplementary tables. Genes are given as human symbols even where the study used another organism, and not in the table's order.

Column: mmc2.docx-1-Name
Genes (5): ETV5, FAS, KRT19, SCD, UCP1
